Source: Rummagene, which extracts columns of genes from supplementary tables. Genes are given as human symbols even where the study used another organism, and not in the table's order.

Genes (29): STK11, CHEK2, RINT1, MSH2, RAD50, TP53, ATM, FANCM, RAD51D, ABRAXAS1, RECQL, BRCA2, XRCC2, NF1, RAD51C, PALB2, RAD51B, BLM, PTEN, BARD1, BRIP1, MRE11, NBN, CDH1, FANCC, BRCA1, MLH1, MAPKAP1, PMS2
Column: Table_2.DOCX-0-Genes; Table_1.DOCX-0-Coverage_Data
Caption: of 31 exonic variants and one splicing SNP were identified on the 29 genes (**Supplementary Table 2**)  Click here for additional data file

Genes (11): ACACB, CACNA2D3, SMG1, COL7A1, TSHZ2, ANKS6, SNRK, FOXM1, MITF, AMOTL2, LIPE
Column: fgene-11-552971.nxml--Gene
Caption: selected, namely MITF, COL7A1, FOXM1, TSHZ2, AMOTL2, ANKS6, ACACB, LIPE, SNRK, CACNA2D3, and SMG1 (**Table 2**)  Candidate variations identified in whole exome sequenced breast cancer patientSNRKCOL7A1CACNA2D3MITFAMOTL2ANKS6FOXM1ACACBSMG1LIPETSHZ2

Paper: PMC7677579
